Paper: PMC6107782
Gene lists read by software from the paper's tables and supplementary files (Rummagene). Names were converted to human gene symbols, whatever the organism studied; row order is not kept.

Column: fnins-12-00574.nxml--Gene_Locus
Caption: Table **1**  List of genes implicated in ALS pathogenesis, according to OMIMTARDBPALS2ERBB4TUBA4ACHMP2BMATR3SQSTM1FIG4C9orf72SIGMAR1VCPSETXOPTNANXA11HNRNPA1TBK1ANGSPG11FUSPFN1ALS3ALS7VAPBSOD1CHCHD10UBQLN2
Genes (24): CHMP2B, ANXA11, MATR3, FUS, SQSTM1, CHCHD10, SPG11, ERBB4, TBK1, ANG, VAPB, C9orf72, PFN1, ALS2, SETX, SIGMAR1, OPTN, FIG4, HNRNPA1, TARDBP, TUBA4A, VCP, UBQLN2, SOD1
